Paper: PMC11078946
Source: Rummagene, which extracts columns of genes from supplementary tables. Genes are given as human symbols even where the study used another organism, and not in the table's order.

Column: 41467_2024_48205_MOESM6_ESM.xlsx-Peak_area_LFQ-Unnamed_2
Genes (1358): AIMP1 CDK5 SPATS2 POLDIP3 ABCF1 CUL3 NEURL4 TAP1 DNAJA1 CUL1 RPS6KA4 S100A4 MRPS22 LARP4B MET PSMD4 UGDH NIBAN2 NEK6 EPS15 AXL DNAJB2 VPS51 OGA RPL17 EDF1 RPL15 AP2M1 PRPF19 MRPL38 ORC5 GSTM3 CCAR2 NUP93 HSPA5 ADK PHLDA2 HBS1L GNG12 ABCF2 GMPS PKP3 ANKIB1 EPHA2 RAD50 ATP5MG GAR1 NUFIP2 PJA2 RPL35 TAX1BP1 SPAG5 BAG1 AMFR PRKCI ACAA2 GFPT1 RPN2 GRPEL1 ANAPC5 PSMA1 ARL3 PGAM5 NSUN2 SLC27A4 NSFL1C PNP NUP160 TUFM CPLANE1 ARL2 DSP RPL13A IFT122 GIT1 RPL23 SYNCRIP GSK3B AIFM1 USP7 RUVBL2 MRPS18B SMARCC2 COPG1 OXSR1 GIT2 PDCD10 LARP4 TRIM28 CSTF2T PSMB3 AURKB IGF2BP2 MAP2K3 SPTLC1 RPS6KA1 PAICS SEPTIN6 HNRNPR HAUS8 EGFR KIF18B PDCD2L RPS12 RPS2 SSR1 NCAPH RPL9 SLC3A2 NUDC IARS1 BTBD10 RHOA BCAP31 PDIA6 CUL2 CAPZB NOP2 DNAJB4 BSG EIF2B3 EZR CLPX KIF1C TRIM25 MZT1 PSMA3 ATP6V0D1 NUP62 IMPDH1 BYSL MAP3K2 DIMT1 RAN RMND5A SEC24C AK6 ECH1 RFC3 PPP2CA GRB2 ACTN4 TRIM29 MED29 PSMC1 DDX5 HLA-B DAP3 CFL1 HNRNPK BIRC6 AFG2A IMPA2 RPL36 VPS37B BRAP PPP1CB RAP1B ABCE1 EIF3B BAG2 LDHA PSME3 SNRNP40 GET3 UBXN1 ANAPC7 IGF2BP3 RCN2 HECTD3 RAB42 MRPL53 PRMT1 PPP2R1B HAT1 ACAT1 PSMB6 LAS1L RNH1 PLEC KNSTRN POLR2H UBE2O UBXN7 FBXO6 ATP5F1D LARS1 FAF1 RING1 PMF1 THADA RNF20 DERA MFF SEL1L OAS3 COPS6 SRSF1 COPE RPN1 HSPA2 PSMD8 AHNAK USP15 ATP1B3 GALE MAP3K6 ZC3HAV1 NAP1L1 RBM25 GCLM NUP107 PSMD10 MRPS26 COXFA4 TOM1 CAP1 TIMM50 PSMD11 WWP2 MYO1E ELP3 SF3B2 GIGYF2 RPL7A MCM6 EIF6 MAGEA1 SDCBP NUP155 VDAC2 MRPS27 SEPTIN11 SNRNP200 FSCN1 EIF3D HNRNPH1 SMARCB1 ARMC8 ABCD3 RPL18 KHSRP APOL2 ATXN2L ARMC5 GNE ECI2 ATP5MF HGH1 RTRAF PFDN6 IFT56 WDR77 SNRPE ATP6V1B2 BAG5 PDCD6 SRP14 GPS1 RNF149 MYO10 PGK1 TNKS CDK5RAP2 DHX9 PTBP1 TAP2 PMS2 MRPS16 BABAM1 EIF4G1 BCAS2 IRS2 SHCBP1 CAMK2G RICTOR RFC5 PRKAG1 YME1L1 RPS16 ARMC6 COPS8 COASY PCNA SMARCC1 FLOT1 ANKRD17 MAP7 PABPC4 RAB32 MAPK1 PHB1 ZWINT MLF2 DYNC1LI2 APRT NCBP2 CLTB GART HSPA4L CDK9 LARP1 RPL35A DDI2 HEATR1 OSMR KIF22 TARS1 NAP1L4 CHTOP CLIC1 UBB RACK1 XRCC6 ERLIN1 DDX23 ACBD5 HNRNPM HERC1 HADHB SMG9 HAUS7 EIF4E2 TAGLN2 DDX18 S100A8 PWP1 ATXN3 RPL38 TRIM27 PLD3 QRICH1 MTCH2 TNFAIP1 ATG101 JAK2 PSMD14 TTK DDX21 RAB14 SPTAN1 EIF5A PLPP3 TRMT112 SRPRA SNX2 KLC1 VCL NEDD4L ACSL4 TNK1 SNRPA SHARPIN CCT3 NEK9 ALDH3B1 SLC7A5 RPL21 PDE12 SF3B3 CDC5L CMIP RFC4 SAR1B LRPPRC ABCD1 PBK SLC25A3 ACTR2 CETN2 RPS9 SF3A1 KHDRBS1 RBBP7 SKP1 KPNB1 FTH1 EIF3M SEC16A CDC123 RPS6 MATR3 MTHFD1 CMPK1 UBE3A MAP2K7 FARSA EIF2AK4 DSN1 FBXO7 IPO7 NAPRT TRIM47 SF1 SPC25 KIF11 WARS1 RABGEF1 RANBP9 U2AF2 YBX1 RPL10 PCBP1 EIF2AK2 HSBP1 PARP14 IMMT CLINT1 FUBP3 MYH9 SLC39A14 TUBB3 G6PD FAR1 CFAP36 MYG1 CDC42EP1 DRG2 MAGED2 NIFK CSE1L EXOSC2 IGBP1 TXNL1 OSBPL10 MRPL39 CD44 SKIC3 RPL13 RPL34 PTGES3 CISD1 RRAS2 SSBP1 EEF1B2 HSP90AA1 RPLP2 DNAJB1 PMS1 DNAJB12 ARHGEF7 PSMD3 MYOF HNRNPA2B1 PPP1CA RPL24 CUL4B ATP5F1A HUWE1 ASS1 UBE4B COPS5 ALDOA LMNB1 UBE2G2 RIC8A RBMS1 RPS3A SAR1A CAVIN1 ILK TCERG1 VPS4A EEF1E1 STXBP4 MYLK LRRC59 ATP2A2 PSMB8 TRIP13 LIMS1 ACOT9 ANXA3 RBMS2 NRBP1 RPS11 CTPS1 GTPBP4 FXR2 XIAP ATAD3B RPS3 BUB3 PRPF6 NBR1 KIFC1 STK39 PARP12 LETMD1 BAG6 HNRNPUL1 TTC27 XPO1 MCM7 NUP133 DDA1 AAMP PPIA SEC61B KLHL13 CHCHD3 AARS1 SSB SNRPD2 RHOF SAMHD1 FKBP8 RPL6 RLIM MAT2A CDK4 CASP8 RBPMS SMC3 MRPS7 HNRNPH3 GNL3 SPTLC2 MLH1 UBR5 CLTC MRPL22 GRWD1 BRAT1 TECR YWHAH RRBP1 DRG1 PSMA2 COPB1 SF3B4 YTHDC2 TPM4 CHORDC1 CNOT7 MRPL40 ASNS CAPZA1 TSEN54 RPS25 CAPNS1 RPL7 SDF2L1 ATP5PD CENPE TRAF7 COPS4 CNP ATAD1 DNA2 RPL10A SMC2 PTGES2 EEF2 RAB5A DDX20 EXOSC9 DDX1 PARP4 RAB30 STK4 ERH MYL6 UBQLN1 RPS15 ANXA5 HNRNPA3 EIF3E RANBP1 GTF2I ELOB CLU RPL27A UQCRQ ITGB1 OGT TOM1L1 NAE1 PEX1 ACACA RPS19 DHFR RPS28 FHL2 EHD2 ADSS2 AP1M1 HSPA1L EIF4B DCAF8 ZFAND5 OXA1L SUB1 ZER1 TUBGCP5 TUBA4A NSF JAK1 UBE2C RANBP10 TXN EHD4 GPN1 RUVBL1 COPS3 RPS4X SEC13 PSMD1 PTPRF ZC3H7B WDR62 COPB2 HPS6 OBI1 ACP1 DEPDC7 DTYMK RPS5 LGALS1 HSPA8 AAAS NUP37 BABAM2 SETX NUF2 GOLGA2 SERPINB6 FNBP1L STUB1 MISP PSMD13 CCT4 GNL3L PARD6G NPM1 TRA2B FASN RHEB TFRC RHPN2 ASCC3 PKM ALDH16A1 DMD DNAJB11 ERCC6L TRIP6 MSH6 BAG4 HNRNPDL ZNRD2 KTN1 DAZAP1 CS PRKDC DDB1 NONO RPL23A HSPH1 SF3B6 H1-5 PSMB9 DNAAF5 SEC31A CYP51A1 PSMB4 MYO15B SPRTN CD2BP2 ARHGDIA CCT2 PSMD7 RTCB OTUD5 ATP5F1C PHB2 ARCN1 UBAC1 HDLBP TUBA1B UFD1 CDC16 TTF2 RPL4 NUCLEOLIN RPS8 SEH1L DNAJA2 VCP ANAPC1 RPS27 APEH MRE11 CHLSN TYMS RAB18 CDC42 RAD18 GCN1 RAB12 YWHAG S100A11 KIF21A MYO19 UBE2L3 HKDC1 PLEKHG4 HLA-C SRPK1 PRKAR1A RPS24 PSMD12 MRM2 QPCTL SNU13 CNOT10 LGALS3 H1-2 PPP6C AKR1C3 AFG2B PSMD9 MCMBP CINP DDX24 SPART GNAS B2M FLNA DHX30 PA2G4 SAP30BP ABCF3 MCM5 XRCC5 UBAC2 ARF5 IFNGR1 CPT1A TRAPPC4 RIPK2 KLHDC10 CDKN2A WRNIP1 AURKA FOLR1 DNAJA3 SMARCE1 RARS1 DPM1 UBE2T PSMD2 ADAR RPL12 RPL28 HTRA2 MMS19 ALYREF PIK3R4 YPEL5 CUL4A HSPA9 BAG3 RNF5 KIF4A TELO2 MFN2 KLHDC2 ARMCX3 CSNK1A1 POP1 TOMM40 ADRM1 PFKP NME1 TRAFD1 RPL3 MRPS23 RPS23 RAB8A RPS6KA5 GTF3C4 TRIM33 POLR2D PFN1 POLA1 FAM120A PRDX1 RNF126 SLC27A2 DSTN MIS12 MCM3 MYO1C TNFRSF10B TSEN34 SMN1 RPA2 HSPBP1 HNRNPD MTA2 HMGCS1 ZFR ADAM9 RPP30 CD55 POLR2C RPS15A RAB13 EIF3K CPS1 EEF1G NFKB2 AIFM2 ZYG11B SNRPC BTBD2 SEPTIN7 NDC80 CDC37 NAT10 ATP5PO PSMC3 HDAC1 SFPQ BUB1B UPF1 GSTP1 DCAF7 TBL1XR1 SND1 STOM GET4 TKT NCAPG2 PRPF8 DCD FBXO30 BUB1 GORASP2 KPNA2 KRT18 GNA13 MKLN1 HAX1 PSMC6 PUF60 PPP1R13L SNX3 GEMIN5 HSPB1 ARAF IQGAP3 ANXA1 AUP1 SNRPA1 EMD CALR ESYT1 MRPL54 FUBP1 DHX36 TXLNA AGK RAD23A GNAI3 MRPL45 NUP85 EIF3H ARF6 SEPTIN9 NSL1 RCN1 TMEM33 RSU1 EWSR1 FKBP4 CAND1 CCT5 TK1 P4HB RAB43 LLGL2 STK26 CSK HGS MDN1 ARMC7 RPSA TBCD IRAK1 URGCP TUBB6 PDCD6IP SLC25A10 ATP1B1 BTF3 BCAR1 SF3A2 HENMT1 HADHA CDC27 TRIP12 EIF2S1 UBA1 CHP1 IKBKB UBQLN2 PCMT1 HNRNPF RPAP3 KCTD10 HNRNPAB VARS1 FDPS KCTD3 PSMA5 PODXL MAP3K21 RABEP2 PPP4C RPS21 MOV10 TRAF2 YBX3 KEAP1 RPS13 DDX28 PSMD6 AMBRA1 H4C1 FBXW5 CARMIL1 EPS8 RPL31 GEMIN6 KLHL12 HERC2 DCAF1 CSRP1 RBBP4 BRCC3 ELAVL1 CCDC88A RAF1 CSDE1 C1QBP SLC25A5 PSMB2 SDHA TFCP2 ELP1 MASTL ATP5PB MRPL12 PSMB1 SMC1A STRBP PDIA3 ZFYVE16 ASB9 EEF1A2 KARS1 CHTF18 WDR26 SQSTM1 TUBGCP3 HAUS1 CEP250 RFC1 PPP6R1 IKBKG RO60 MRPS17 USP11 RPS20 TPI1 NCAPD2 DHX15 PSMA6 KIF23 TOP2A CCT8 CD59 ERBB2 S100A6 HSD17B10 RALY YWHAE ACAN HNRNPU ROCK2 TUBB ARPC3 WDR81 EIF3G INF2 EEF1D FNBP1 NPRL3 SGTA ELOC TNIP1 BCL10 YTHDF2 POLR2L POLR2B PFAS KIF2C RAB29 RPL22 TBC1D15 ABHD10 TRAF4 PRDX6 GAPDH RNF115 TCP11L1 NME2 UBAP2L RPS6KB2 PSMC2 USP25 COPZ1 G3BP2 PAM16 RPS18 FAF2 TYK2 GNB1 MRPL11 U2AF1 CLP1 GRIPAP1 CDK1 ACSL3 INPPL1 RBM14 HAUS6 RAP2C EFTUD2 DHCR24 TJP2 POLR1B RPL32 CALCOCO2 UNC45A PCBP2 MSN ESRP2 EIF2S2 CYC1 UQCRH STAT3 MLST8 RPS7 MRPS28 MAP2K4 NIPSNAP2 EIF3A RHOT2 SRP68 MAP4 HNRNPC PSMB7 ERCC2 PLAA SURF4 ACTL6A ACLY PSMA7 VASP HSPA4 STIP1 AP5B1 SHKBP1 ARL8B KDM1A MYO1B ATAD3A POLR1C S100A9 CACYBP EBNA1BP2 PSMC5 UCK2 HSP90B1 YWHAB MAPRE2 RAD23B FXR1 PRDX4 NUB1 PSMB5 USP5 AIMP2 KCTD9 PDE4D SFXN1 MCM4 HSPB8 RPS17 PFKM DDX17 EPRS1 IPO4 HSP90AB1 PDXDC1 RAB10 YWHAZ LTBR FBXO9 GALK1 CLTA TOLLIP VPS28 PPP2R1A BASP1 DTX3L LSS EIF3L TNKS2 PCID2 IQGAP1 SEC22B PMVK DYNC1LI1 EPS15L1 WDR5 MAEA PSMC4 EIF4A3 GTF2H1 LMNA FLII ACTR3 RUFY1 PRDX5 AHNAK2 PELO EPB41L2 HSPD1 NDUFA9 RPA1 POLR2E NOTCH1 RNMT NR3C1 RBM39 RPL8 TNS3 SERPINH1 RRM1 RELA SNX1 ATXN10 EIF3F TOP1 FMR1 CIAO1 CKB HACL2 RPL14 RPS14 EIF3I EPPK1 HSPE1 MIF CCT7 STK38 SFXN3 MRPS9 SRSF7 ARPC4 CIAO2B PRMT5 PSAT1 PHGDH SNRPD1 GID8 COG7 NTPCR SLC25A1 MRPL49 STRAP ESPL1 FPGS COPS2 OS9 DYNC1H1 PPIB SRPRB SKIC8 RABEP1 GTF3C5 TCP1 TMPO PDE8B TFB2M NACA RAB9A ACTR1A NDUFS3 COL6A1 RIOK3 TRAF6 FEM1B SNRPD3 DNAJC7 COPS7B COX7A2 RANGAP1 LSM12 SRSF9 G3BP1 FUS DNAJA4 SPC24 SRSF3 GNB2 GID4 ILF2 TSR1 ARF4 RNF114 RHOG PRMT3 TRIM16 KLHL11 CTNND1 MCM2 RPL30 TSG101 NPLOC4 HERC4 UQCRC2 ENO1 CRBN NUP188 NDUFA10 POLR2A SRI VPS26A SKIC2 WDR6 GOLGA4 UBL4A SEPTIN10 KNL1 SMC4 HECTD1 PRIM2 BIRC2 NOB1 SBDS POLR2G ARAP3 ATP5F1B RBM22 MDH2 TENT4B CBX3 PLAAT3 COPA PAPSS2 RCOR1 PAAF1 GEMIN4 SFN DARS1 PRKAR2A TARDBP RPL19 MVP TUBB4B EPS8L2 UCHL5 KCMF1 COPS7A MRPL43 VDAC1 FBXO11 HLA-A MAP2K2 VPS4B SLC25A13 RPL11 MAT2B CAD KIF5B PEBP1 CCDC22 LDHB PLK1 ATP6V1A RIN1 MALT1 AAR2 HNRNPA0 WNK1 YWHAQ HPS5 RPL27 RPL5 PPA1 TRAPPC3 NEDD8 PRRC2C PSMD5 CELF1 MRPS34 AHCY LGALS3BP UBR2 ZNHIT2 CCT6A RFC2 CEP170 RNF25 NUP214 TRIM32 CLUH LAMTOR1 TDRD1 SERBP1 PEG10 LSM14A UBQLN4 SRP9 IGF2BP1 RAB7A TMED10 UBR4 CHUK RPS6KA3 ATP6V1G1 PFDN2 LANCL1 LASP1 MTR CAPRIN1 HCFC1 HNRNPL IMPDH2 TMOD3 NUBP2 OGFR NCAPG VIM ILF3 USP13 DUT PSMA4 ERLIN2 EXOSC10 RPL18A MSH2 ALDH3A2
